Paper: PMC6855842
Gene lists read by software from the paper's tables and supplementary files (Rummagene). Names were converted to human gene symbols, whatever the organism studied; row order is not kept.

Column: elife-50777-fig1-data1.xlsx-2_All_data-Unnamed_2
Caption: All mass spectrometry data are deposited at ProteomeXchange, and analyzed data are reported in **Figure 1—source data 1**  MaxQuant analysis of single cell proteomics data.Excel file containing data from Experiments 1 and 2 analyzed together by MaxQuant and Andromeda
Genes (677): ANP32B GLRX5 TENT5D LPGAT1 HDLBP RPS15A LCP1 SLC25A3 DAD1 DDX17 HACD3 RPL9 NDUFB10 S100A6 PKM COPB2 U2AF1 SF3B3 PTPRQ SNRPA1 PFKP NSF PTGES3 UFD1 RPL22 SRRM1 CAPRIN1 PGRMC1 SEC13 CPSF6 CLTB CCT4 MDH2 SHTN1 BCAS1 PTGR1 MAPRE1 BLMH PAFAH1B1 PAFAH1B2 MANF FARSA ALDH6A1 SSR1 ATP6V1D MAT2A PA2G4 FDPS IDH1 NDRG1 AFDN HSPE1 ATP6V1H CNDP2 TOM1 HBM MYO7A ANXA5 ATP5F1B HNRNPA2B1 RDX ESD IARS1 PSMA5 GORASP2 PPID RPS10 FKBP3 DECR1 PSMA1 HMGN1 P4HA1 U2AF2 TXN RPL31 GLG1 RCN2 CCT2 LAMP1 STX6 FSCN1 SARNP GSTO1 CCT5 PPP1CB API5 GDI2 RBM8A ARPC4 RPS20 RPL23A JPT2 VAT1 NDUFV3 COPB1 GIPC3 GALE KPNB1 RPL7A NMRAL1 ARID4A NHERF2 VRK1 CNPY2 SNU13 ACADL LRRC59 TST RPL11 RPL10A ATP1A1 DHX15 OSBPL1A SCAMP2 RPL4 NDUFS3 HSD17B12 STMN1 AK1 AARS1 AGR3 ATP5MF VAMP2 TMCC2 HNRNPH3 PFDN2 HIP1 EPRS1 RTN4 PDIA4 SYN3 DPYSL3 PSMD14 RNPEP ILF3 ST13 NDUFB6 RPL12 SLC25A22 RAB15 DDOST PPIA SNRPD1 TIMM8A ANP32E AHCY ECI1 SEC22B RPS14 COPE RANBP1 EEF1D HSPA9 MT-CO2 RAB2A NUCB2 FER1L5 KHDRBS3 TMED2 DDB1 PSMC2 TJAP1 PAICS RPN2 RHOT2 ATP6V1G1 PSMB1 UQCRFS1 BASP1 ATP5PO HSPD1 CNP CIRBP ZNF516 NDUFA11 UPF2 TALDO1 HNRNPA1 NUCLEOLIN PTPRF LDB3 NACA PGM1 PGM2 RPS7 SUGT1 OXCT1 GSTA3 NDUFB7 EEF2 UGGT1 EIF4G3 PAPSS1 SF3B1 PSMC3 RPL19 MAP4 PFDN1 ARCN1 FH PSMD2 SET RPS19 CHTOP HSPA5 NDUFV1 EFHD2 CARHSP1 PRKCE RTCB XIRP2 DCTN2 SRPRA SKP1 ATP6V1E1 MRPL12 ATP5F1D UBE4B HNRNPDL TKT MT-ATP8 IQGAP3 LRBA FKBP4 SFPQ TMPO DPP7 EIF4H SPTAN1 LSM3 COX6A1 ATP5F1C RPS11 AIFM1 FCHSD1 ALDH9A1 ANXA8 MTPN PITPNA LASP1 PDIA3 CALR PDE6D MAPRE3 NDUFA7 SLK TMED7 ACYP1 PDHB MYH10 MB21D2 NPM1 HSPA4L DBI HP1BP3 APOO ATP5PF MAPK1 ALDOC IMPA1 GPX2 COXFA4 PDAP1 GPX1 RPL15 HNRNPA0 CS SH3BGRL PEBP1 DNAJB11 EIF3F UBE2K COX6C ATP5PB C1QBP PSPC1 SNRPG OTUB1 RPS8 PDCD6IP RABL6 SRSF6 SLC12A2 SEC31A ALDH1A3 IDH2 AHSA1 SEC23A ELAVL1 ERLIN2 FAT1 AGR2 HSPH1 PCSK5 SDHA RPL35 RPS6 SH3BGRL3 UQCRB ARFGAP3 USP5 TARDBP CTH STARD10 DLD JPT1 RUVBL1 M6PR PHB1 XPNPEP1 LMNB1 HNRNPAB RTN3 FKBP1C NDUFS6 ATP6V1B2 DSTN LZTFL1 ALYREF ARFIP1 ALDH7A1 CRABP2 TCP1 RPL26L1 AP3D1 DDX3X RPL24 EIF4A2 MATR3 PSMA6 DLAT PTMA PSME3 SH3GLB2 HMGB1 TRA2B TPD52L2 PLS1 PTMS MPZ ALDH4A1 ESPN MAT2B NDUFA6 SCRN1 PRDX6 EIF4A3 THOP1 TXNDC17 ZC3H14 NUDC CALB2 SCCPDH HMGN5 STMN2 MAP1B CTSD CRIP2 NTPCR LDHB VDAC3 MYO6 PSMB2 PLPBP NDUFS1 NUDT4 TPP2 HNRNPD ATP5ME OCM PCP4 PFDN5 NUDT2 MBP RPS2 SERBP1 HMGB2 UCHL1 UQCRQ NPEPPS GNAO1 TRA2A COPS4 DSP EEF1G HNRNPUL2 HNRNPM PPA1 PGM2L1 HSP90B1 HYOU1 KIF5B RAB14 CKAP4 SLC25A11 PSMF1 DDX5 EIF2S3 AK2 TRMT5 RPL34 DARS1 DPYSL2 PSMD3 STXBP1 UQCR10 SLC7A14 COX4I1 NDUFB9 OTOF ACO2 P4HB IDH3A DNPEP ATP5PD PGK1 VAPB SRSF10 FSCN2 CCT7 ATP6V0D1 SRSF2 HMGA1 TPPP3 CCT6A MYEF2 MARCKSL1 NONO RPL39 DUSP19 ACTR1A CYCS GOT1 RBMX EIF4E SFXN3 RPL23 GSN SERPINH1 VDAC1 RPS16 STRAP CYB5B SLC17A8 PPIB COPA AP1G1 TPI1 KATNAL2 RPS28 BUB3 SYNRG MARCKS RAB1B ANXA4 DYNC1LI2 ILF2 QDPR KTN1 H1-10 SRSF1 OTOL1 PRDX3 HADHA CYB5A RARS1 COPS5 TSN NDUFA5 SNRPD2 RPL8 USO1 RPL6 RPS24 CLINT1 ACP1 RPL27A COX7A2L S100A1 PLEKHD1 UQCRC2 HIBADH RPLP2 STAU1 PDHA1 ERP29 CAPZB VAPA CCT8 NELL1 PMP2 EPS8L2 SF3A1 RPS23 STC2 ECH1 RPL27 MT-ND4 ACLY LMNB2 PSMC5 CAND1 RPS3A UCHL5 GLTP ARL6IP5 DCLK1 CBS DNAJA4 RBBP4 VDAC2 CANX EIF2S1 TMED5 CSTB UGDH NEDD8 DLST SCAMP1 LMAN2 PRPF19 PGD CMPK1 ERP44 PFDN4 CYB5R3 DNAH17 CHMP4B LMAN1 ATP1B1 MSI1 VCL HNRNPH2 RAN MYH9 SRI SNCA ZNF207 ADH5 MAN2B2 HNRNPU TXNL1 UBE2N ATP5MK MDH1 PXDN BANF1 ERH ARPC1A NUDT16L1 RTN1 PDIA6 DYNC1H1 PFN2 RPSA PSMD11 ATP2A2 AP3S1 PREP KIF13B PGLS PFKL COX5A MACROH2A1 PGAM1 DDX1 PHB2 SCRN2 ACTR2 RAB7A KARS1 AMPH RACK1 RPLP1 RPN1 ETFA PIGW SNRNP200 ACBD7 COPZ1 RPLP0 SCAMP3 NDUFA2 PPM1H ECHS1 SNRPD3 STIP1 LDHA NFAM1 RPL13 SNRPE NSFL1C NDUFA10 ANXA6 CDC42 DDX6 ATP5MG PSMB3 ACOT7 HSD17B4 CRABP1 GSTA2 DCTN3 SMPX ADD1 HK1 HSPA4 CAP1 MYDGF SOD1 G3BP1 ANP32A AP3B2 OSBPL11 SOD2 ACAT1 PSMA3 FUBP1 HNRNPA3 AKR7A2 NUDCD3 SDHB MIF DDX19B NDUFS4 ATOX1 APBA1 HDGF TBCA PSMA7 MPI RPS25 XK EEF1B2 PSMC1 RPL7 EIF3E OC90 NDUFB3 VPS35 TIMM13 PSMB7 VMA21 RPL3 PC LSM8 RPS3 FADD EIF3A RFX3 FASN RPL14 CBR1 HMGB3 EZR MPST ATP6V0A1 NARS1 RAB10 UQCRC1 TXNDC12 RPS4X COX7A2 ZNF326 DDX59 FAU RPS21 WDR1 IMMT ARHGDIA RPS13 GOT2 ATG3 TARS1 MLEC PRRT3 PARK7

Column: elife-50777-fig1-data1.xlsx-2_All_data-Identifications
Genes (732): RPS25 ATP5MG ANXA6 NDUFB6 TMSB4X CNN2 COPA CLTB STXBP1 DECR1 RPS24 DCTN3 IDH2 CPSF6 PLPBP HSD17B12 DDX19B DNAJC5B SNRPG MBP IARS1 PSMD11 DCLK1 HNRNPUL2 ATP6V1A COX7A2 NUDC GLG1 PA2G4 BCAS1 PSMD2 C1QBP BUB3 TALDO1 SNRPD1 ACOT7 RPL22 PEBP1 TST PFDN5 PTPRF DSTN PFKL CCT5 LMAN2 NONO ETFA NUDT4 PKM HNRNPA0 IMPA1 PPID CSTB RPL11 NFAM1 HMGB2 RPL35 UCHL1 RNPEP SLK MT-ATP8 ANP32A EIF4A2 TPPP3 ECHS1 PSMC5 STARD10 RPL15 SF3B3 RPL34 NACA RPS2 LZTFL1 ENO1 HNRNPU PFDN1 ATP6V1D FAU COPB1 SUGT1 RPS19 KIF13B VDAC2 TXNDC12 SRI ACTR2 SNRPE ATG3 PAK3 ACTN4 MYL6 SLC17A8 GPX2 PFN2 DLAT PIGW CLINT1 PSMB7 HNRNPK DDX17 ALDH6A1 PLS1 GSTA3 ATP6V1E1 UBE4B NDUFB9 RAB14 EIF3E H4C4 SERPINH1 CTSD OTOF VAMP2 SET VDAC3 UBE2K EIF4G3 GAPDH ACBD7 AMPH XPNPEP1 RPL23 CALB2 LCP1 HSPA5 STIP1 HACD3 DPP7 NDUFA11 SEC31A SOD1 ADH5 TRMT5 PAFAH1B1 LMAN1 HBA1 SH3BGRL RPS7 FADD MPI PABPC1 GOT2 PPM1H RPL9 CBR1 DHX15 SLC12A2 CAPZB DDX59 AP1B1 AP3D1 XK PRPF19 TMPO CHMP4B MYDGF ACADL EEF2 COX7A2L PSMA5 DBI SYN3 RARS1 SYNRG PTMA TARDBP HYOU1 APOO PRDX6 DYNC1H1 NSF CS ACYP1 CAP1 PPP2CB HSPD1 TPP2 S100A1 LASP1 LMNB2 ACTR3 UQCR10 SCAMP2 LSM8 PGM2 CRIP2 S100A6 RUVBL1 HMGB3 KIF5B PITPNA UQCRQ ELAVL1 ARFGAP3 ARL6IP5 RPS6 PGLS ATP6V1B2 RAB1B CYB5A WDR1 OSBPL11 ATP1A1 EIF2S3 ACSL4 RAB10 CANX PDIA3 CBS DPYSL3 HMGN5 RPL4 AGR2 COX6C ZNF516 MATR3 RPL27A SLC25A3 AP3B2 NUCB2 UBE2V2 RTN4 EEF1G RAP1A RDX RAN AIFM1 VCL SH3BGRL3 KARS1 NTPCR MAT2A COXFA4 THOP1 GORASP2 SNRNP200 COPE SRSF7 GDI2 RAB6A QDPR RHOT2 SHTN1 AP3S1 VIM DAD1 MDH1 COX5A ATOX1 ALDH9A1 TWF2 DNPEP MYH10 YBX1 RFX3 XIRP2 PCP4 HBM SNRPA1 ZNF326 PSMC3 ATP1B1 SAFB2 SEC23A PAICS HNRNPDL PSMA1 STC2 SH3GLB2 CKAP4 JPT1 SFXN3 PGAM1 RPS16 DYNLRB1 BLMH SLC25A11 CCT3 MT-CO2 PXDN BASP1 ANXA5 OSBPL1A NME2 TMED7 SEC22B PDHB FLNB FASN ATP5PF SCRN1 HK1 CAPRIN1 FAT1 TRA2B NDUFA2 MYL12B RPS20 RPS11 ARID4A GSTA2 HDGF HSPA4L FCHSD1 DDX1 MYO7A COX6A1 NHERF2 PDCD6IP TBCA CYB5B MSI1 VRK1 TMED5 HIP1 ATP6V1G1 SRSF2 KATNAL2 USP5 PTMS LRRC59 TIMM13 CYCS AFDN RPL6 RAB2A HNRNPM RPL7A SLC25A12 CALR PPIA SDHB SMPX NDUFB10 UQCRFS1 DNAH17 PSPC1 SNAP91 PSMA3 U2AF1 CCT2 SNCA PPP1CB ARCN1 SLC25A22 ATP5F1B PFDN2 PRDX1 NDUFA6 PSMD3 LDHA RPL13 RANBP1 NDUFV1 EFHD2 EIF3F RPL23A NDUFS6 SCCPDH HSP90B1 RPL27 TIMM8A OTOL1 MPZ GOT1 EIF2S1 ATP6V1H ARPC4 NEDD8 HNRNPH3 EIF3A PGM1 P4HA1 RPL8 ATP6V0A1 MYO6 VAPB COPB2 NUDCD3 PSMA7 ATP5PB RBM24 RPL14 COX4I1 NDUFB3 NDUFV3 RPLP1 VDAC1 FARSA ESPN PTGR1 ATP2A2 USO1 RPS10 RPS3A MAPK1 MANF ATP5MF ALDOC LPGAT1 PFDN4 RPL3 EEF1B2 HNRNPD RPS13 RPL7 RPN2 ILF3 DDB1 RPLP0 HNRNPA3 ACLY GSTO1 AK2 ZNF207 CIRBP SFPQ CRABP2 ANP32B GLRX5 PSMB1 SF3A1 RTN3 FUBP1 IDH1 RPS21 AP1G1 ZC3H14 PSMF1 MLEC UGGT1 CMPK1 MTPN RPS8 ATP5MC1 TMED2 DLST SUMO2 AK1 RPS15A RAB5A VAT1 APBA1 MACROH2A1 RAB7A PDE6D VAPA RBM8A TRA2A COPS4 DSP HMGN1 HNRNPH2 CCT6A GALE AKR7A2 TMCC2 MAPRE1 NUDT16L1 ALDH4A1 PAFAH1B2 OCM SDHA FER1L5 CYB5R3 ERC1 PRDX3 DARS1 MAP4 RPS14 CAND1 UFD1 NDUFS1 MAT2B PDIA6 AARS1 CTH PAPSS1 HDLBP FSCN2 SOD2 CARHSP1 SNU13 PMP2 RPL10A UGDH OTUB1 ERP44 DDX5 PHB1 RPS3 ACP1 DLD TJAP1 LDHB NUDT2 SCAMP1 SKP1 API5 PREP CTBP2 EIF4H MAN2B2 ATP5PO TPD52L2 MT-ND4 HSPA4 HP1BP3 ADD1 SCRN2 EEF1D PRRT3 TSN ERP29 PPA1 PSMD14 PDHA1 UPF2 MDH2 RPL19 SRRM1 RPSA NMRAL1 SARNP ATP5MK CRABP1 ACAT1 LAMP1 OXCT1 NELL1 COPZ1 ALDH7A1 LSM3 EPS8L2 ECI1 SSR1 SNRPD2 ACO2 CHTOP VPS35 TNPO2 MARCKSL1 ANP32E HSPE1 H1-10 DNAJA4 CDC42 HSPA9 CNDP2 ME1 RHOA ALDH1A3 HMGB1 KPNB1 SLC7A14 PLEKHD1 SERBP1 RPS27A CLTC UQCRC2 PDIA4 RPL39 PTBP1 DDX3X PSMB3 STRAP ATP6V0D1 RBBP4 MARCKS UCHL5 HNRNPA1 TPI1 FDPS ATP5F1D FKBP4 HNRNPA2B1 PTGES3 PGD HADHA STMN2 UQCRB DDOST PYGB NUCLEOLIN PDAP1 COPG1 SRSF6 FXR1 GIPC3 PGRMC1 RTCB NDUFA10 P4HB TENT5D LRBA EZR RPLP2 ECH1 RPL26L1 BANF1 RACK1 NDRG1 GSN ERLIN2 ACTR1A DNAJB11 PPIB NSFL1C MIF IMMT NDUFS3 TARS1 NPM1 TXN DPYSL2 HIBADH RBMX STMN1 RPS23 ANXA4 PHB2 SPTBN1 TCP1 PSMB2 ILF2 AHSA1 RTN1 EIF1B ATP5ME FKBP3 HNRNPAB DYNC1LI2 PGK1 NPEPPS TXNL1 ESD TXNDC17 PFKP PGM2L1 ARHGDIA PSMC1 ARPC1A GPI ANXA8 AHCY FKBP1C NARS1 IDH3A OC90 TAF15 UQCRC1 RPS27 ST13 EIF4E PSMA6 LDB3 PCSK5 VMA21 TKT SCAMP3 M6PR MAP1B PSME3 SEC13 PSMC2 JPT2 CCT4 MB21D2 MRPL12 SF3B1 U2AF2 ERH SPTAN1 ARFIP1 RABL6 RPN1 MAPRE3 ATP5F1C PARK7 STAU1 CCT8 NDUFA7 PRKCE SNRPD3 UBQLN1 HSPH1 RCN2 FH MPST PC ALYREF KRT19 EIF4A3 IQGAP3 G3BP1 ATP5PD CCT7 MYEF2 GLTP HMGA1 MYH9 CNPY2 PTPRQ STX6 UBE2N EPRS1 KHDRBS3 DDX6 COPS5 SRPRA LMNB1 NDUFA5 RPS28 SRSF10 RPS4X FSCN1 KTN1 GNAO1 GPX1 DCTN2 RPL24 NDUFS4 AGR3 TOM1 RPL31 RAB15 DUSP19 CNP NDUFB7 SRSF1 HSD17B4 RPL12

Column: elife-50777-fig1-data1.xlsx-3_Contaminants_removed-Unnamed_2
Genes (671): RBM8A SYNRG HMGB3 DDX1 CARHSP1 CAPZB RPL10A HSPA5 XPNPEP1 TPI1 ALDH9A1 MPZ NDUFB7 NUDT16L1 PSMB7 ALYREF MYH10 CBR1 AK2 ANXA5 MAT2B CSTB QDPR RHOT2 HNRNPA1 JPT1 ATP5MG SKP1 RPS23 CAP1 DAD1 MPI VAT1 ANXA8 KPNB1 ATP5PO COPB2 PHB1 ACAT1 API5 ATP5MF RPL11 GPX1 TXN SLK TMED7 ACO2 KARS1 RPL23 SLC7A14 DBI RBMX SPTAN1 M6PR TIMM8A ACBD7 NDUFV3 FKBP3 SUGT1 VCL RTN1 AGR2 EIF2S1 COX5A DDX59 NONO ATP6V1E1 NFAM1 PSMF1 CALR RPS20 SFXN3 HNRNPH2 SRSF2 ARPC1A DDX5 PMP2 U2AF1 TRMT5 ATP5PF EIF4A2 ALDH6A1 H1-10 SNRPD3 BASP1 STAU1 G3BP1 SCRN2 ATG3 HSD17B4 SLC25A11 SNCA UBE4B MBP RPL19 GDI2 ALDH4A1 MLEC NACA RPL4 GSN TALDO1 PSMC2 SH3GLB2 SNRPG THOP1 HP1BP3 DDX3X RPS6 PGD ACLY RPL39 TXNL1 NMRAL1 MAP4 ACADL SRSF1 TRA2B RPL27A PREP CRABP2 RNPEP RPS8 CCT7 LMNB2 TXNDC12 PHB2 DARS1 PGRMC1 UGDH MACROH2A1 SCAMP2 TPP2 PC S100A1 CS PTGES3 TST MTPN MT-CO2 RPS13 PDHB GNAO1 NDUFA2 GSTA3 ANP32A COX6C PFDN4 ADH5 RPS7 EEF1B2 HSPA4 RAN SERBP1 VPS35 NDUFB9 PLPBP CHMP4B MARCKSL1 ZNF207 RFX3 RCN2 EEF1G PDE6D SNRPD2 SH3BGRL3 UQCRC1 NDUFS6 UQCR10 LDB3 ZNF516 PSMB2 NELL1 KIF5B RPS15A PDIA4 SNRPE VDAC3 LRBA IDH2 AMPH AP3D1 STX6 LCP1 HNRNPH3 ALDOC NDUFS4 CLINT1 NDUFB3 PGM2L1 ANXA4 CNP SLC17A8 UQCRFS1 NDUFA10 GLTP STMN2 SFPQ HNRNPM CRABP1 HMGN1 TPD52L2 ARFGAP3 KTN1 FUBP1 PTMS NDUFB10 ATP5PD XK FARSA ELAVL1 PFN2 AHCY GORASP2 HSP90B1 SARNP NARS1 EIF4G3 LASP1 GSTO1 PSMC1 RPL6 SDHB PGAM1 ERP29 UCHL1 COX6A1 KIF13B MAPRE3 SET ATP6V1H OCM PDIA3 LDHA CAPRIN1 PIGW HSPH1 RPL7A PEBP1 ANXA6 BCAS1 ATP2A2 TMED2 RPLP2 NEDD8 TBCA MB21D2 RPL34 ACOT7 TXNDC17 RPS3A PTGR1 RANBP1 ILF2 RTN3 RPL3 SYN3 SRSF10 JPT2 AKR7A2 CTH EIF3A S100A6 STRAP RPS10 TMCC2 RPL9 DHX15 LAMP1 ARPC4 PSMD2 DECR1 SMPX EIF4A3 PTMA CRIP2 RPL22 BUB3 PAICS ATP6V1G1 MT-ATP8 PFKL MANF IDH3A UGGT1 HMGA1 PDAP1 HDLBP ZC3H14 MYDGF TPPP3 PTPRQ PSMC3 CTSD TARS1 COPA PPP1CB WDR1 RAB10 COXFA4 HACD3 PGK1 VDAC2 EPS8L2 NSFL1C SCRN1 RPS25 HNRNPA3 GLRX5 RPN1 RAB14 DDB1 ESPN ETFA MYEF2 SF3B3 ERLIN2 PPID GPX2 LRRC59 PRDX3 HNRNPDL FH TENT5D OSBPL11 PLEKHD1 ATP1B1 RPL23A DPYSL2 DLST ARCN1 BANF1 GLG1 HADHA LMNB1 ATP5PB HNRNPUL2 SF3B1 OC90 PDHA1 SOD1 HIP1 COPE RPL12 NDUFB6 RPLP0 DPP7 UQCRQ CCT5 HSD17B12 CYB5A RPL26L1 FSCN2 NDUFA11 PSMD3 PRRT3 IMPA1 CPSF6 NTPCR PSMB3 RPS14 MPST RPS21 PSMA7 SSR1 TJAP1 FDPS TKT PAPSS1 EIF3F DYNC1LI2 RACK1 UQCRC2 PGLS NUDT4 ATP5F1B ANP32E RAB15 SCAMP1 LDHB PITPNA CYCS PPA1 RARS1 RAB7A PSMA3 VDAC1 OTOF MSI1 DDX17 NPM1 PDIA6 EPRS1 HSPD1 PPIA PCSK5 PSMD11 UBE2N FASN PSMA1 HMGB1 RPL8 COPB1 TMPO MAT2A PCP4 SRSF6 P4HA1 PRDX6 PGM2 RBBP4 SLC25A22 PSMA6 TARDBP ST13 CMPK1 STIP1 RTN4 DSP AFDN IARS1 MAPRE1 BLMH PFDN1 RPL15 CYB5R3 ECI1 DSTN UFD1 FKBP4 RPS19 RDX PSMB1 CBS ATP5ME RPL13 FSCN1 NUDC AK1 CNDP2 ANP32B UBE2K MATR3 TMED5 EIF4E NUDCD3 DNPEP DCLK1 PRPF19 RUVBL1 ERH MYH9 SEC31A RPL24 RPS28 SNRPA1 ATP5F1D DDX6 RPS3 ATOX1 NSF ECHS1 PAFAH1B2 NUCLEOLIN COX7A2 HMGN5 SCAMP3 RPL7 NDUFA6 SRPRA SEC13 NPEPPS CKAP4 MIF HSPA4L SF3A1 VAPA CALB2 EEF1D DDX19B ARFIP1 ARHGDIA RPS4X TRA2A SNRNP200 CCT6A STC2 PPIB COX4I1 HMGB2 ALDH7A1 HK1 HNRNPAB TIMM13 RPSA ESD EFHD2 SLC25A3 DLAT ATP1A1 GIPC3 HNRNPA2B1 GOT2 GOT1 SNRPD1 CCT2 UCHL5 ERP44 EZR ACP1 CDC42 COPS4 CCT4 MYO7A CIRBP PPM1H LSM8 PFDN5 ARL6IP5 SNU13 LMAN1 RPL14 PLS1 AP1G1 DUSP19 ECH1 RAB1B ATP5F1C HBM ATP6V0A1 VAMP2 NDRG1 LZTFL1 NHERF2 PA2G4 MAN2B2 HYOU1 HSPA9 TCP1 DNAH17 RPL27 PKM NUCB2 PRKCE ADD1 UPF2 CHTOP FAT1 MRPL12 STARD10 NDUFS1 COPZ1 RPLP1 MT-ND4 RPS16 CANX EIF3E SRI LSM3 DCTN3 USP5 DNAJB11 ILF3 UQCRB NDUFA5 MYO6 VRK1 SHTN1 SDHA DLD PGM1 OTOL1 RPN2 PXDN KATNAL2 ALDH1A3 CLTB OXCT1 COPS5 DYNC1H1 SRRM1 ATP6V1B2 FKBP1C SOD2 LMAN2 SEC23A HNRNPU MDH1 IQGAP3 HNRNPA0 AP3S1 VMA21 RPS2 AARS1 AP3B2 AIFM1 MAP1B APOO STXBP1 MARCKS COX7A2L GALE GSTA2 RABL6 LPGAT1 ATP5MK CCT8 ARID4A ACYP1 ACTR1A HNRNPD ATP6V1D SH3BGRL TOM1 C1QBP NUDT2 DDOST USO1 IMMT SCCPDH APBA1 ATP6V0D1 IDH1 MDH2 DNAJA4 PSMA5 RAB2A RTCB AHSA1 PSME3 MAPK1 KHDRBS3 SLC12A2 PSMC5 RPS11 PFKP HDGF VAPB DCTN2 CYB5B AGR3 EEF2 CNPY2 ACTR2 CAND1 EIF2S3 P4HB PSMD14 XIRP2 U2AF2 PDCD6IP NDUFV1 HIBADH FAU EIF4H SERPINH1 PARK7 DPYSL3 STMN1 HSPE1 TSN PSPC1 RPL35 OSBPL1A OTUB1 NDUFS3 PFDN2 NDUFA7 PAFAH1B1 RPL31 ZNF326

Column: elife-50777-fig1-data1.xlsx-3_Contaminants_removed-Identifications
Genes (725): NDUFA7 NHERF2 EIF3E RPL12 RBM24 PAFAH1B1 HSD17B12 MTPN PTPRQ RNPEP ARPC1A RPSA UBE2K CAPRIN1 RPL11 ALDH6A1 HMGA1 AHSA1 FDPS SLC25A22 DYNC1LI2 TAF15 PPID LMAN1 NDUFS1 PSMB2 UBE2N TARDBP STXBP1 ACYP1 PSMF1 VAT1 PPP1CB HBM SLC7A14 PTGES3 SERBP1 SRSF2 KATNAL2 FARSA ETFA SNRPA1 CMPK1 DCTN3 SOD2 STRAP SF3B1 TWF2 RUVBL1 PA2G4 RPS11 NFAM1 SH3GLB2 PEBP1 CCT4 OTOF RPS3A SDHB ST13 SNRNP200 RCN2 HNRNPA0 AFDN CCT5 ECH1 COPE PRDX3 CNDP2 RPS15A HIBADH NDUFS4 HACD3 SERPINH1 MIF LDB3 EZR PABPC1 EIF3A LAMP1 SCCPDH PRDX1 SLC25A3 TENT5D HIP1 NARS1 MT-ND4 MYL12B KHDRBS3 CCT2 HNRNPA3 ANXA8 DECR1 DYNC1H1 VRK1 RPL23A EIF2S1 NDUFA11 CYB5B DNAH17 RAB10 RTN1 S100A1 PSMB3 RPS25 YBX1 BCAS1 ATP6V1A PGM2L1 NUCB2 PSMD3 SNRPD3 LPGAT1 NMRAL1 LMNB1 CBR1 FASN VDAC2 ATP5PB SNU13 IDH3A CKAP4 TKT APOO UBQLN1 CNN2 USP5 PIGW UBE4B DYNLRB1 PC ECHS1 UPF2 TST PXDN SCAMP1 PDHA1 HNRNPA1 U2AF1 STIP1 PFKP HNRNPM DPYSL3 SH3BGRL MANF CCT6A NUCLEOLIN PDCD6IP ACLY RPS2 XIRP2 NDUFB7 BLMH TMPO ATP5MF ACTR3 RPL35 COPZ1 ERP29 ATP5MK MB21D2 IMMT PCP4 CS EIF4A2 RAP1A ATP6V1G1 APBA1 HNRNPU VAPA NUDC MYH9 RAB6A UGGT1 SEC13 PSMA7 RANBP1 PKM PFKL MAT2A SKP1 CRIP2 HSPE1 AK1 LRBA RAB7A RPLP1 COPG1 NTPCR RPL24 JPT1 GIPC3 MARCKSL1 ATP6V1D SNRPG TXNDC12 TPPP3 CARHSP1 ERH COPS4 PFN2 RPS4X CYB5R3 TPI1 IARS1 SNRPE ACBD7 GOT2 PLS1 PSMD2 NELL1 UQCRQ SNRPD1 TIMM13 CALR RACK1 CCT7 PSMD14 ACADL PTBP1 CNPY2 ARFGAP3 STARD10 DPYSL2 ANXA4 AGR2 RTCB AARS1 HSPA5 HMGB2 LRRC59 TIMM8A COX4I1 SLC12A2 SEC31A PAFAH1B2 SOD1 NDUFV3 DDX5 TJAP1 NDUFA10 ATP6V1H CCT3 GDI2 LASP1 CHMP4B H1-10 AP3S1 VDAC1 EIF4H KTN1 KPNB1 RAN MAP1B ARHGDIA SFXN3 HBA1 RBM8A ANP32A SRI CLINT1 ENO1 ACP1 ECI1 HMGB1 VAMP2 MPST M6PR ALYREF TSN DLST PSMC3 NACA SRSF6 NONO GSTA2 PSMA1 EIF4A3 VCL CRABP1 ME1 EIF4E DNAJC5B SYNRG ATP5PO MPZ ARFIP1 NDUFB10 LSM8 SNAP91 TARS1 NUDT2 TXNDC17 SPTAN1 PARK7 MAT2B SF3B3 OSBPL1A CCT8 MSI1 GSTA3 RPS3 PFDN2 MYDGF LSM3 CLTC RPL4 NDUFS3 SFPQ DNAJA4 PREP GOT1 ANXA5 SLC25A11 RABL6 RAB15 GPX2 CALB2 COPB2 EFHD2 RPS6 DAD1 SCAMP2 UGDH OTUB1 SRSF7 OCM SLC17A8 SMPX ZNF516 TMED2 PSMD11 RAB5A CTH VPS35 DNPEP UFD1 ATP5PD TPD52L2 ACTR2 RPL3 NME2 NDUFV1 STMN2 BUB3 STC2 EIF2S3 RPL22 MAN2B2 ADD1 RPL15 PSPC1 SAFB2 DSTN PMP2 ZNF326 MACROH2A1 HSPH1 MAPK1 PRKCE HSPA9 SCRN1 FH DNAJB11 GAPDH AGR3 NDUFA5 RPL10A DPP7 RPS7 ACAT1 UQCRC1 CTBP2 FKBP1C EPS8L2 COX5A DDB1 PFDN1 UQCR10 CHTOP CNP SARNP SHTN1 CBS RTN4 TMED7 GNAO1 RAB14 CPSF6 ATP6V0A1 RDX PSMA5 RPL39 RPS16 MT-ATP8 DCLK1 MAPRE1 ELAVL1 TOM1 RPLP2 GPX1 PFDN5 CANX UCHL1 STX6 OSBPL11 EEF1D NUDT4 QDPR ATP5ME NDUFB9 ESD AP1G1 PCSK5 XPNPEP1 RPL23 PDIA3 FSCN1 DSP MPI EIF4G3 XK DARS1 NPEPPS COXFA4 ACO2 ALDH1A3 PPIA DLAT HNRNPH3 DDX19B PFDN4 MARCKS SUGT1 ACTR1A ADH5 CYCS SNCA NUDCD3 ATOX1 FSCN2 LMAN2 HSPD1 PSME3 VDAC3 OXCT1 HADHA ZNF207 KIF13B ALDH7A1 HDGF RPL13 SLK PSMA6 SDHA KARS1 LMNB2 AP3B2 AMPH RPL9 TRMT5 RAB1B ERLIN2 ESPN GLTP VAPB HNRNPUL2 CSTB RPL19 GALE ACOT7 PAK3 DDOST DDX1 U2AF2 CRABP2 ERP44 HNRNPH2 ATP1A1 RPL26L1 DHX15 PGD ANP32B SET PRPF19 PHB2 ERC1 DDX6 MAP4 CTSD IDH2 PGM1 MDH2 ATG3 PDIA6 HNRNPK RPL6 MYO7A SCAMP3 HP1BP3 ANP32E RPS13 VIM LCP1 ALDH9A1 PDE6D MYL6 KIF5B UQCRFS1 AHCY MAPRE3 CDC42 MBP NDUFA2 RPN1 EEF2 NDUFB6 RFX3 JPT2 COX7A2 CLTB HNRNPA2B1 RTN3 TMED5 FKBP3 PGAM1 RPS14 THOP1 ILF3 FLNB CAND1 RBMX HYOU1 HK1 GORASP2 FUBP1 IMPA1 FKBP4 RAB2A RHOA TMSB4X STAU1 PTMS TMCC2 AK2 RPS20 TPP2 TNPO2 EEF1B2 SNRPD2 SYN3 MLEC COX6A1 NPM1 MT-CO2 RPN2 EEF1G ATP5F1D PAPSS1 MDH1 PDIA4 RPL7 RPS8 TBCA RBBP4 ATP5PF MYH10 ATP5MG UCHL5 CAPZB FAU API5 RPS28 KRT19 COPA AP1B1 PRDX6 UBE2V2 COX6C HNRNPD RPS19 NDRG1 GLRX5 NEDD8 RPS21 RARS1 OTOL1 S100A6 RPL34 AKR7A2 RPL31 UQCRC2 PHB1 SRSF10 PPP2CB TCP1 P4HA1 NDUFS6 PGRMC1 ARPC4 VMA21 PSMC5 SRPRA ZC3H14 SLC25A12 RPS27 TRA2A COPB1 SF3A1 PDHB LDHB GLG1 TXN EPRS1 ATP6V0D1 SUMO2 PPIB SSR1 PITPNA PSMB7 HSP90B1 IDH1 PPM1H MRPL12 ATP5F1C HMGN1 TALDO1 RPL8 P4HB PTMA SRRM1 PDAP1 STMN1 DCTN2 PLEKHD1 DDX17 EIF3F COPS5 ILF2 HNRNPDL PSMA3 GSN HSD17B4 MATR3 RPL27A SRSF1 HSPA4L ALDOC ALDH4A1 DDX3X CAP1 PTGR1 ATP1B1 HMGN5 SH3BGRL3 HMGB3 ACTN4 GPI BANF1 PSMC2 DLD HSPA4 RPLP0 HNRNPAB RPL14 FXR1 AIFM1 ATP6V1B2 SEC23A ARL6IP5 ANXA6 MYO6 ATP2A2 OC90 DUSP19 BASP1 NUDT16L1 WDR1 EIF1B TXNL1 G3BP1 RPL7A MYEF2 DBI LZTFL1 AP3D1 ACSL4 CYB5A PLPBP PAICS DDX59 RPS27A H4C4 ARCN1 ATP5F1B NDUFB3 GSTO1 C1QBP RHOT2 PSMC1 PGLS TRA2B PGK1 SPTBN1 CIRBP RPL27 NDUFA6 RPS23 NSF LDHA SCRN2 ATP5MC1 RPS10 USO1 ATP6V1E1 PGM2 ARID4A NSFL1C PPA1 FAT1 HDLBP IQGAP3 PRRT3 PSMB1 COX7A2L UQCRB

Column: elife-50777-fig5-data1.xlsx-Table_S1B-Gene_Symbol; elife-50777-fig5-data1.xlsx-Table_S1C-Gene_Symbol
Caption: was supporting cells, as these cells expressed markers like TECTA and OTOA (Figure 5H; **Figure 5—source data 1**)  CellTrails analysis of single-cell RNA-seq data.Excel file including: Tab S1A: Single-cell RNA-seq measurements. Count matrix after QC and Normalization (ScNorm) of 186 genes and 328 chicken utricle single cells. Rows display single cells and columns display genes. Non-detected signals were set to 0. Tab S1B: tSNE plots and CellTrails maps. Listed are tSNE plots and CellTrails maps for each gene. The first column lists the gene symbol names, the second column shows the tSNE plots, the third column shows the CellTrails maps with the raw expression values, the fourth column shows the CellTrails maps with smoothed expression values, and the fifth column shows the CellTrails maps with the topographical expression surface. Tab S1C: Inferred expression dynamics. Shown is individual pseudotime gene expression along the extrastriolar (TrES, TrES*) and striolar (TrS) trajectory
Genes (183): BRSK2 WHRN ACO1 EML1 CAPZA2 CLIC5 DNM1 ABCA5 LHFPL5 SPAG1 MYO15A OSBPL11 GNAI3 EFR3A ARHGAP17 GPX2 MYO3A MYO7A MCOLN3 GNG4 CTH AKAP5 CSNK2A1 RPS6KA5 ESPNL DIAPH1 POU4F3 ACTB RPS6KA2 GPSM2 TMPRSS7 GRXCR1 CORO2B TECTA NPEPPS RDX TRIOBP ATOH1 APPL2 EFCAB6 ARF4 TECTB PNPT1 TMC1 STXBP1 MYH9 CAB39L FSCN2 ATP2B4 NFATC1 FSCN1 TMSB4X ATP2B2 PAK2 MYO6 CCDC50 RFX8 TUBB2B PRPS1 CRACDL PPP1R14D PCDH15 MSRB3 SKOR2 SCG3 PAK1 TUBB6 SYN3 GNAS DRGX OSBP2 ATP6V1E1 LCP1 TPM1 CKB DPF3 FOXJ1 ADGRV1 LOXHD1 EPS8L2 TMC2 SERPINB6 NHERF2 USH1C CAPZB PAK3 ELMOD1 GRXCR2 GSTO1 TOLLIP CHRNA9 QTGAL TMEM255B NMNAT2 TUBAL3 TMPRSS3 PTPRQ SLC17A8 USH1G PTPRT PGM2L1 SH3GLB2 KIAA1549 ATP8B1 TTLL12 PITPNA PDK4 ARF1 CIB2 TMIE CUL1 TNNC2 GNAI1 KLHDC7A TMEM117 MYO1H PDZD7 SPTAN1 OSBPL1A TPM3 GALNT9 PHF21B EZR KIF1A CRABP1 GNAL CAPZA1 SGCB PLSCR5 CALB2 PDCD6IP ANKRD24 PODXL2 BAIAP2L2 CACNA2D2 MYO3B HYDIN ATP2B1 TWF2 PAICS RSPH9 TMC5 RSPH1 TUBA3E OCM ACTG1 ODAD2 GAPDH MYO1C STARD10 MPRIP MAP1A PJVK GNAI2 CDC50A PLS3 OTOF RAB26 SGIP1 PITPNB SGCG PTPRZ1 CDH23 OTOA HSF5 GDI2 MSN AGR3 ESPN CHRNA10 PI4KA USH2A ATP6V1B2 TPRN LHX3 SLC8A1 TMCC2 ACTN1 MAPK10 SMPX IRX2 AK1 PLS1
